Paper: PMC5784915
Source: Rummagene, which extracts columns of genes from supplementary tables. Genes are given as human symbols even where the study used another organism, and not in the table's order.

Column: pone.0190812.s004.xlsx-aktmtor_hidden_links-SOURCE; pone.0190812.s004.xlsx-aktmtor_hidden_links-TARGET
Caption: in S3 File. The results of reduced Google matrix method application are provided in **S4 File**  Excel file containing the results of reduced Google matrix method application.(XLSX)  Click here for additional data file
Genes (63): HSP90AA1, EIF4E, RPTOR, DDB1, DUSP16, MAPK1, FOXO1, FBXW11, MAPK6, IKBKB, PRKAA2, PDPK1, DUSP10, GSK3B, RPS6KA1, DEPTOR, CAMKK2, PRKDC, AKT1S1, RBX1, BECN1, DAPK1, RICTOR, DUSP6, RPS6KB1, MAP3K7, YWHAQ, PRKAG1, EIF4B, PRKAB1, PIM2, TSC1, EIF4EBP1, YWHAH, YWHAB, FOXO3, AKT2, PIK3C3, BCL2, FKBP8, STK11, DUSP1, CASP3, TSC2, AKT1, MAPK3, PIM1, PRKAG3, BNIP3, PDCD4, YWHAE, MTOR, PRDX1, RHEB, RPS6KB2, RPS6KA3, BTRC, YWHAZ, SFN, BCL2L1, PRKAA1, RPS6KA2, YWHAG

Column: pone.0190812.s004.xlsx-cit7_hidden_links-SOURCE; pone.0190812.s004.xlsx-cit7_hidden_links-TARGET
Genes (49): DNMT1, CDC6, FOXM1, CCNB1, MCM2, CDC25B, KIF2C, KIF11, KPNA2, CEP55, STIL, CCNE1, VRK1, PIMREG, PBK, BUB1B, CDKN2C, MELK, GPSM2, CHEK1, NDC80, AURKA, NUSAP1, CCNA2, TTK, CDCA7, FBXO5, AURKB, CDK1, TOP2A, DBF4, PCNA, EZH2, ECT2, SPAG5, BLM, PTTG1, DTL, BORA, FEN1, CKAP2, RACGAP1, CDCA3, BIRC5, BUB1, CDCA8, CDC7, ESPL1, RRM2

Column: pone.0190812.s004.xlsx-e2f1targets_hidden_links-SOURCE; pone.0190812.s004.xlsx-e2f1targets_hidden_links-TARGET
Genes (76): ATM, RPA2, ACTN4, CDKN2A, TERT, WWOX, FOXO1, CDT1, MCM7, TP53, TOP2A, CCND3, CASP9, CDC25A, PMAIP1, E2F1, ACTG1, CCNE1, E2F2, BIRC5, SKP2, BMI1, SIVA1, FGFR2, DNMT1, STMN1, CDK1, RBL1, CHEK2, MYCN, CDC6, NPAT, NRP1, TOPBP1, DBF4, PFKFB2, CDKN1A, PCNA, AURKB, HRK, PFKFB3, APAF1, TP73, TK1, UHRF1, FOXO3, BBC3, CASP3, PPARG, CASP7, CDCA7, BCL2, CDKN1B, CDKN2C, CASP8, EIF2AK2, MYB, EZH2, MYBL2, BCL2L11, MCL1, DUSP2, PTGS2, BRCA1, RRM2, MCM3, MELK, CCNA2, TP53BP1, AXIN2, MYC, CCNB1, GAB2, RBBP8, FHIT, CBX5
